Source: Rummagene, which extracts columns of genes from supplementary tables. Genes are given as human symbols even where the study used another organism, and not in the table's order.

Genes (8): BCL2, DMPK, DNMT3A, KIT, KRAS, MAPK7, RAB30, TGFBR2
Column: 41598_2018_Article_28289.nxml--Target_mRNAs
Caption: set of associated miRNAs of human species as listed in Table 11 and Table **12**  Selected miRNAs of Human and their corresponding target mRNAs. En-Encrypted nameERK5TGFBR2BCL2KITRAB30DMPKDNMT3AKRAS

Paper: PMC6028587
